Paper: PMC10927758
Gene lists read by software from the paper's tables and supplementary files (Rummagene). Names were converted to human gene symbols, whatever the organism studied; row order is not kept.

Column: Data_Sheet_1.pdf-0-symbol
Genes (94): IL25 LIF CCL27 EBI3 IFNL1 CCL21 IL6 IL15 CXCL12 FGF2 IL11 IL12A CD40LG IL18 CCL5 IL13 IL34 IL2RA CHI3L1 CCL11 IL3 CCL15 IL21 IL19 CCL25 CSF3 KITLG CCL4 IL7 IL10 CXCL2 IL23A CD163 IL6R IL9 IL20 MMP1 IL16 HGF IFNG IL1RN CXCL13 CXCL11 CCL1 CXCL8 CCL23 CXCL10 CXCL1 CCL24 IL4 SPP1 CCL19 IL32 IFNA2 CCL13 MIF CCL7 IL31 PTX3 CCL8 IL5 CCL20 PDGFB CXCL16 CX3CL1 CCL2 IL6ST IL33 IL17F NGF IL22 IL27 CCL3 BGLAP CCL26 IL1B MMP2 CXCL5 CXCL9 IL17RA CXCL6 CSF1 MMP3 CCL22 CLEC11A IFNB1 CCL17 IFNL2 IL1A LTA CSF2 IL12B IL2 IL26
